Paper: PMC4818803 (part 1 of 2)
Gene lists read by software from the paper's tables and supplementary files (Rummagene). Names were converted to human gene symbols, whatever the organism studied; row order is not kept.

Column: 7276161.f1.xlsx-Down_regulated_genes-A549
Caption: Table S1: H3K4Me3 profiling reveals JFK-induced alterations of H3K4Me3 modification in A549 cells. Comparing JFK-treated versus control HeK4Me3 ChIP data sets, top 2000 altered genes with down-regulated and up-regulated respectively, are listed
Genes (1885): COX14 CTTNBP2 PRKAB2 FZD8 RAB35 CDK2 MLH1 TBX22 CALCRL EPOR ORAI3 RAPGEF5 MPND NYNRIN HSD17B4 HCRT SHMT2 TP53BP1 SCML1 WNK3 SETX PRXL2A ACOT4 ASB3 DUSP7 ALG11 GRIA4 ENTPD8 NEUROG3 GABRA2 RCC1 PRPF39 MRPL40 C9orf85 ANKS1B SKOR1 NR2C2AP NPFFR1 GPR162 LTO1 TET1 DIS3 ASS1 LRRC8E LOX CADPS FOXB2 NEURL1 ASTN1 ASPNAT CC2D1A SLC26A5 LRATD1 CCDC47 WNT2 SLC23A1 NUP35 CBS MPV17L ERCC2 AP3M1 FREM2 MCOLN1 RYBP STK35 NCLN POPDC3 ENPP3 SCMH1 TSPAN7 RPP40 CHSY3 RBBP4 GABPA ITGB2 LAMTOR4 CKLF TNFSF12 PNMA2 CRIM1 MYNN SLC44A2 PCGF6 DTX1 RPS6KA2 SLCO2A1 SLC30A3 SLN FLYWCH1 GUSB NBAS POLR2H ZNF641 FUT1 DUSP26 PHLDB1 SCIN STEAP3 C1S DNTTIP1 ADAMTS3 CHN2 PMM1 EFNA4 SPATS2 CYB5D2 EXTL2 NUDT8 FAM184A ZFP37 ZC4H2 XAB2 SPAG17 RNF125 CHEK2 NEDD1 SLC25A17 NUPR1 IFITM3 LNX1 FERMT1 CISD1 SULF2 GAREM2 ADM2 IL22RA1 ZBTB21 SMIM8 FGFR1OP2 GHR LAMB2 PAICS DEPDC1 TMEM201 WFDC2 SLC52A1 ADARB2 SPMIP6 GRID2 ZNF557 MLF1 SHFL FANCM SLC27A4 WNT10A ZNF85 RFX2 CA13 LYRM1 ICA1 RASSF6 RPS21 LRRC3B CMKLR2 SMARCC1 KCNJ4 ANKRD1 ANXA3 UNC80 URB1 EPAS1 CEP95 LRRC34 CACTIN IQUB SLC16A9 MTIF2 SULT1B1 PSMG1 DENND2D MAN2B2 EGFLAM RAB15 SRRM1 NR1H4 CEND1 ANKRD24 OSGEP GATM UST C8orf34 BFAR SLC8A1 YTHDC2 GLOD4 OCA2 PTGS2 L3MBTL2 SOWAHA EDAR BAX KCTD13 ERCC6 HPS6 HS3ST3B1 DCAF7 BRK1 DCHS2 ESYT1 C8orf33 ZDHHC15 MAFK LRRC57 TMEM255B MMP16 WRAP53 CC2D1B ZNF20 LARP1 PPP1R16B ESX1 CENPO SPATA6 INPPL1 NLRP3 ARPIN-AP3S2 GANC ARSI EML5 TMT1A TOX4 GEMIN7 PCP4L1 PPP6C MARVELD3 SPATA24 DHFR CFAP47 RNASE4 CYB561 SVOP STXBP2 STOML2 IER3IP1 AGO4 RALGAPA1 TONSL CCKBR LIG1 ATAD1 COMP CARMIL2 SLC8A3 AP5M1 TIMM10 TMTC3 EML3 NEDD8 TMEM229B PCGF2 HECTD3 SIX3 STAT5A ABTB3 MGAT1 PTN RSPRY1 DIRAS1 RNFT2 RAD54L LRCH4 FPGS PDE4C RASSF9 TMEM127 RETREG3 SLC5A5 TMEM121 ZNF804B CGGBP1 SHH RTN4RL2 ANKAR CAMK2D EP300 MAP6D1 NAALADL2 ZNF780B COPZ2 TCF7L2 BAP1 ADAMTS16 ZNF467 FHIP1A CP AK3 CDX2 GID8 DCXR ERI3 NR1H3 HOXC8 STX18 ODAD1 GPR50 PCDHGB7 PRRT2 KCNH6 SELENBP1 SLC7A8 TMUB2 CCDC7 PARM1 EBF3 SHISA7 TNPO1 CD99L2 PDHX TYMS CATIP RPN1 BEST4 OSBPL2 PIGU MSL1 MOV10 ZSCAN9 LRATD2 CACNA1H KIF26B TRIM4 RPL26L1 CFAP20DC HPCA MAGED2 P2RY1 ADGRE2 NDUFA6 GPRASP2 SLAIN2 SULT1E1 SALL2 DLGAP4 RPL22 IFI27L2 RND2 KDELR3 CTSH KANK1 FAM89A HCK HSD17B14 CLDN23 TGFB2 CLCN3 IL12A DIPK1B EDN3 EXTL3 CALU MYO15B GBP4 PLPP2 XPOT DONSON BMP1 CXXC4 CRB3 GATA4 GLRX3 NAA30 UGT8 VWCE PHYKPL COL25A1 DYNC1LI1 ZC2HC1A FBXL3 GOLGA2 FLT4 CMTM7 MEAF6 SEC63 SNX4 DLL3 FGF13 PPL CSAD KIF26A C10orf67 FRY RCBTB2 YARS1 MORC4 FDX1 CBX7 NACC1 PREP MMP28 RMND5B FIGLA TMEM9 CHMP7 OPHN1 CEP78 ZGPAT WSCD2 ZSCAN32 CIMIP6 PTBP2 HOXC5 HMGN3 VSTM2A PRR15L MTIF3 ZNF75A ANO6 PAX1 NAA50 RETREG1 CFAP46 IGFBP6 CC2D2A ATP6V0B SENP5 MED13L EIF2S1 HEATR5B CHST15 PKN3 NELL2 DCUN1D2 KLHL15 KIF5B AP1S1 EHD4 TMOD1 FXN OCRL ZNF160 CLHC1 KLF2 ADRA2A MYOD1 TMEM134 LRFN2 EFEMP1 DDX59 SLC16A14 ATP10A MAPRE1 QRICH1 TEKT3 CNPY3 C12orf56 SIRAL1 TMEM163 ILF2 SOWAHB GLTPD2 WNT5B IPO11 ADAM9 NKX1-2 PAK6 HECTD1 TACR1 FGF20 CDH11 SPTB SLC30A1 LTA4H CTDSPL NMUR1 CES3 ZNF462 TMEM178A CHTF8 NSD2 CCDC74B ESR1 MAPK8IP3 RBBP8 ZNF266 CRH DST SRPX2 NELL1 SUGP2 MXD4 ZNF532 SNTG2 NAB2 SLC67A2 FAM114A2 APBA1 IRAK4 IGF2 CYRIA HOXC11 POU6F1 RGMB AASS CHCT1 TREX1 P3H2 GNG8 IMMT HMX2 DGCR6L RNF166 ZNF703 SIK3 HARS1 CEP76 SLC26A1 INO80B GRID2IP C2orf81 SEC61B NEK5 MDFIC ECHDC2 HELQ CPAMD8 CEBPA CFAP74 WNT10B BRF1 EMX1 TRA2B MPST ORC4 CDC7 THEMIS2 CHST14 CCDC51 TRIM25 LRRN1 ATG2A EFNB1 PLAC9 ARFIP1 PTPRN LOXL4 TMEM242 RDH5 CIMAP1B CLDN3 BMPR2 BRINP2 KREMEN2 ELAVL4 TMOD3 LHCGR DHX57 ZMAT4 BEX3 ULBP1 MC5R NEFM E2F4 LRBA BMP8A ELMOD1 MSN AGPAT1 TBC1D9 CNTN4 SLC29A3 ZFYVE21 LETM2 FH CDC42SE2 SLC5A7 SEZ6 ABCB6 CPEB1 ASXL3 PRRT4 WIF1 UBE2G2 MEN1 LANCL3 PYCARD WNT1 PPP1R14A MKX LRP11 SMCO3 SLC12A5 C11orf87 OGDH GALNT9 HPS4 SYT8 RAB32 ENTREP1 CRACDL HTR2A ZNF473 ALG8 SOX21 PLXND1 FSD1 KHDRBS2 CD1D EVX1 SLC25A33 DCDC2 FGB SYNE4 ANKZF1 KNSTRN ZNF121 CPLX2 PCDHGA2 ZNF197 FOXS1 SEMA3D SYT10 VCPIP1 ZBTB26 ARMCX6 COG3 GLRA2 NECAB3 SELL SLC22A11 SLC18A3 SLC25A40 PLD5 SLC6A9 RUFY4 CEP70 GABARAPL1 RHBDD1 GLB1L2 LSM6 PRELID1 SDSL PNPLA6 ZBTB33 TRUB2 GPER1 MEGF11 NACA NR1H2 ALKAL2 COMTD1 SLC24A4 TUB ALS2CL KMT2C IDH3G ALDH1A1 KLK10 RASSF5 INPP1 CFAP298 ADAMTS17 MAL RALGAPA2 DNAJC28 ERCC3 FILIP1 DHX38 NANS SLC25A22 CDHR2 PPP1R15B BACC1 LATS2 SPINK9 BHLHA15 SLC43A1 KCTD10 MED26 EFHD1 XPO7 INO80D OGFR C1orf21 MYO15A HHIPL2 COQ8A CFAP69 PCDHA13 LIMA1 WDR19 CDH18 PNPLA4 PRCD PPP1R3B PPWD1 SRPX GAR1 DPEP2 PAF1 PRKD1 ADGRV1 C1QTNF4 SLC6A4 PODXL2 TTLL3 DYSF PRKD3 PDGFA CDC40 WDR97 CYP4F3 PARL HMGN5 SGSM1 SIKE1 TIMM29 ANXA11 ZNF436 TOP2B MAFF YEATS2 PRKCZ HSF1 SHANK1 MRRF CEP85L TACC1 RGS9 TIMP1 NT5C1A PSCA HMBS ARAF BRCC3 MATN3 SF3A3 NPR3 WSB1 FBXL19 TNFSF11 KLC4 IL17RD RSAD2 RELL2 CCDC180 POPDC1 GATA5 OAF NCAM2 ZNHIT1 ZNF543 POLH GALNT14 DCTN3 NPM1 SYN2 SLC25A1 TMEM184A LIN7A CEP104 SLITRK2 EHF RHOG SYNGAP1 SCNM1 SLC60A1 ACP6 ACOT1 MRPL35 MOGAT1 TNS1 NFASC IRX6 HNRNPDL TRPM4 ARRDC1 EDN2 MCAM SDF2 LMTK3 CUX2 SUSD2 DKC1 OGFOD3 ZCCHC24 CTDP1 TMED1 SDR16C5 KANSL1L FAM149A MATN2 SIAE OSTM1 HERC5 BTG4 ZNF880 BCAM CAPN10 STOML1 PTER FBXO6 CALHM2 PLCD4 MYO6 ISM2 MT1F QRFPR TENT5A FBXO42 BRD3 CLIC6 FXYD3 CFAP90 COX6B2 ZNF621 PPM1F RAB14 PTGER2 TBC1D8B SFR1 ROGDI FAM177A1 MANSC1 RTF1 NPY RAB27A C1orf174 IFT46 CAPN7 PALM2AKAP2 DDX21 ARX IFT172 KLK4 GATA6 TMEM116 TMA16 NDNF SHB CYP2E1 LMX1A IRS2 MCF2 MT1X GSAP TTC7B C2orf78 KCNJ16 IFRD2 GRM4 DLG2 KCNT2 NXNL2 TNFRSF10C TXNRD2 ZNF483 ZNF638 CDH9 PDZK1IP1 STRADA SERPINI1 ULK1 RHOH RASIP1 PROCA1 ADAMTS18 CCDC88B RASGEF1C AIRIM DUSP2 RBBP5 MAP3K5 ARL4C UBQLN4 PEBP1 ARHGAP8 ABCF3 RCOR2 CSNK1G3 UTF1 ARMCX2 ATG16L2 ZNF521 KIAA0319 MECP2 VPS13A LAT2 TMTC1 ABCB4 AIM2 NEBL NKAIN4 FGG F2R CCDC68 GPR149 ZNF496 TMEM86A PDE4A BIK APP BORCS6 LIAT1 USH1G TBXT WDR35 TCEAL2 ELP1 HYAL3 CRYM KCTD14 STUB1 ANO1 PLEKHG5 PI4KA HYLS1 CTNS SPSB3 OLIG2 ACHE PLCXD3 COX6B1 ABHD6 ZSWIM5 DRAXIN PER3 STK4 CNOT12 REPS1 LZTS1 F7 PYCR1 ADCY6 TANGO2 TFAP2E SPMAP2 GPN3 MESP2 PHYH ANO3 PTS VEPH1 CCND2 YME1L1 POM121L2 EIF3I MORN4 ZNF140 ARL15 HES7 TGFBR3 NKX2-1 CHST9 KCTD6 PRKG2 MARK4 ADGRF3 CHMP6 EXOC2 HOXB5 MED18 SCG2 KIF5A CIAO2B RO60 SLC25A36 SCFD2 PAQR4 ATP5MK SNAP29 CES4A TRAM1L1 OIP5 NNT HCN1 SCG3 CIART DDN NXPH3 UTP15 ABCD4 ACVR2A MORC2 ZNF773 IFT70A GSDME L2HGDH EIF4G1 SLC16A12 FOLH1 METTL27 CFAP161 CCNK TIMP4 ZNF594 SLC35D1 LCMT1 SLC46A2 PDS5B GPR39 KANK2 GLDC DNAJB2 IMPG1 ERGIC3 ABRAXAS2 TTYH3 RSPO2 NLE1 DTX3 ITPRID2 RFX6 NFKBIE CIP2A AMER1 HTR1E HACD4 CIITA CACNA1E ERCC4 HSPB8 CRISPLD1 KCNN1 FAM151B ARL6IP6 MAST3 SURF1 KAT2A SOD1 BOD1 RUMY2 HMOX1 C2CD3 PKN2 POMP GNG7 BCAT1 IL4I1 CNGA4 SHISA9 TRAF1 DUSP3 SH3RF1 PRELID3A SLC25A3 MRPL55 UBA6 FXYD7 DPCD PMEL GCLC USP45 HDAC11 BCL2L2 RAB9B PEX39 HRH1 NEUROG2 SLC2A8 GABRQ PLXNB3 KCNN2 LRRC4B GOLT1B IL17RC RBAK SLC2A4RG RDH14 CLNS1A PLIN5 DAAM2 RSPO1 YWHAE FYN NUP62 EPM2A GBGT1 CYP4F12 MAFG ACP1 PPFIA2 RTL8B SYTL2 NFE2 AKAP19 VEGFA AGR2 FAM111B MED15 WAC NSL1 VSIG10 WDR38 ACOT7 SLC19A2 GLYR1 BAIAP2L2 C1QL1 PCNA MPC1 RPUSD1 FAM78A TPGS2 EHBP1L1 CNR1 CMPK1 TMEM74 SOX3 CPZ DOCK1 ITGB8 UPRT CD40 EYA1 ME3 COPS5 BSCL2 PCBP4 NDUFAF2 RFXANK TSPYL5 RNF103-CHMP3 NCAPD2 ZNF319 COL6A2 RBM48 FGF11 STAMBPL1 MT3 TMEM45A ASPH DENND6B TMEM184B ZNF547 SMPD2 CCDC63 ATP6V0E1 SPRY1 GPR150 SLC35F4 C1QL4 RHCG STAC FADS6 HMSD PIAS3 RASD2 ADRA1A NECAP2 TENT5B FOXP2 NCAPD3 ARVCF EDA2R AHI1 PAGR1 TUBGCP2 TECPR2 GMFB GTPBP2 ERICH1 SLC12A7 TSC22D1 SPHK2 FAM120B RNF170 KCNH8 POLE3 VMP1 SHISAL2B CACNA2D1 LACC1 KIAA0930 RCN3 SEZ6L2 CYBA SCNN1G TXNDC15 PYGB CRTC2 ORAI2 NLRP6 RCCD1 RBM43 C5orf22 CEP72 YWHAQ CKAP4 ESR2 ZNF488 C1orf115 CFAP77 RSPH3 CCSAP ZNF711 EDARADD TLCD3B RBM20 SLC26A11 RASL11A TOX3 FAM20A TMEM203 EEF2K JAG2 IL27RA GDPD5 ZNF329 PRDM7 ETFRF1 UNC5CL CFL2 ARMC3 ATL1 DMPK SLC16A7 ODAD2 CBY1 SNX16 RAP1A NPPB WWP1 PPP1R10 IRF9 TFCP2L1 CYP3A5 DEGS1 C1orf50 LGALS3BP RELN HOXC10 FGD4 ANKRD49 PARVB SLC35E4 LRRTM1 ASB7 AP3B2 PNCK CRPPA SAT1 KDELR2 E2F3 EEA1 ZNF507 SP5 KCNQ5 WASHC3 DYNC1H1 CCDC92 RNASET2 SFRP4 IGFBP2 WAS PFKFB2 ATN1 IRS4 ZDHHC9 TIPE1 KCND3 TFR2 TMEM68 ELANE METRN KDM2B TAFA2 CACNB2 PJA1 FREM3 CDC25C TAX1BP3 ST6GALNAC3 TMEM135 DAB1 EFCAB5 COA6 PRLR NUFIP1 DOCK6 SALL4 PRMT2 ITGA2 LSR CTSV ITIH5 NPAS1 H2BC12 CYB561D2 TJP3 PRTFDC1 ZNF559 ATM FAM219A NSRP1 LMNTD1 KIAA1549 IRF3 C6orf52 RIPPLY3 STBD1 FOXRED1 FOXQ1 RAF1 RDH13 ARHGEF16 NKAIN2 SEPSECS MB TAF1C COMMD5 FBXW9 CCDC59 LPAR3 CYB5R4 LENG9 SLC35E2B PCDHB10 PNMT TBC1D12 SLC18A2 KCNN4 ZNF239 DBNL PCDHGC3 FER EXOC6B RCOR3 ZDHHC6 MCPH1 SCRT2 ARSD FARP2 ECT2 CPPED1 AMIGO1 TLL1 UBR7 NUDT16 COXFA4L2 NSUN6 RPS6KA5 CHST8 DDX31 POLR3GL MAGIX GRHL1 EIF2B1 EPHA6 POLR3K LMO1 LRRIQ4 NICN1 DYNLRB1 KCTD20 TMED7 S100P S100A3 SLC66A2 KIAA1958 OXSM ZNF362 RETSAT RPRML LAMA4 ZNF524 ALOX5 GPR101 TNIP1 MEDAG POLR3C DLG3 CTNND1 CEP55 NFATC4 APOL1 SYT1 PLEKHG1 NCAPG ENTPD7 ZBTB16 MGMT CCDC170 SH2D6 EFHC1 SLC38A4 RPGRIP1L PLAT MXD1 ETV2 P2RX2 OAT YPEL3 ABTB2 CCDC175 SIAH3 PDP2 DGCR6 ATP1A3 WFS1 GGPS1 CCHCR1 OLIG1 SLC8A2 TMEM232 MACIR VWA5A ZNF195 NPY5R CCNA2 CDK8 UAP1 ZNF627 SERPINH1 NRGN GRM3 MYPOP EPHA1 MFAP3L PALD1 MOXD1 PANK4 INKA1 DDC TRABD DPPA4 SLC25A15 BUD13 TM9SF2 TXNIP TRANK1 INO80C PTPRU PPIB EPS8L3 AARD GDF10 ATP2C2 CADPS2 RNASEH2B SIPA1 TUSC1 DDX55 SOX9 GNG12 RING1 PCSK4 TNRC6B XK PPDPF AIFM1 DAB2IP PLRG1 GUCY1B1 CFAP276 TACC3 VSNL1 PSG4 NLRP2 KIFC2 LBR ACOXL GLIS2 RAB39B WIPF3 UNC119 KLHDC8B C8orf76 CSNK1G1 KCNC1 CXXC1 ZCCHC2 STT3A PSME3IP1 UBAP2L TAF9 CCDC186 TCF7 C6orf132 ZBTB25 DYNLT2B NUCB1 TRPC3 TRIM23 KCNK5 ZNF148 HAGHL ENO1 CEACAM5 SLC3A1 CGAS HOXC12 ZNF41 MTF1 CLXN ARRDC4 CREB5 URB2 RIIAD1 C4orf46 STARD13 HDAC9 ZER1 MRPL33 HACL1 CENPP RAP2C GALNTL6 CHST6 RARS2 PRUNE2 TLR3 IL1A IKZF3 PTCH1 RAPGEF2 TPCN2 KCNK3 HNF1A TRIM27 FOXA1 GJB2 CCDC178 KLHL12 DOK5 LRRCC1 AP3S2 PRRT1 PDZRN3 MFSD2A CSMD3 EYA3 ORAI1 MACROD2 RRM2B COL22A1 ZNF101 CDKN1A MARVELD2 SULT1A1 LAPTM4B PRDM9 BDNF DUSP9 NDUFS7 PYM1 SIN3B CLIP1 DDX39A DSG2 SLC17A3 TMEM200A MYH14 DRC7 TMEM218 MAP9 TCN2 C3orf18 KLK8 ARSA GMIP MC4R KIRREL2 RHOBTB2 ANXA1 FGF12 MPPED2 METTL18 HEATR1 FEM1C IPO4 DCTN5 MAX CCT7 ZNF514 SULT2B1 RORB EBF4 ACTN2 GJB6 NQO2 MITF UBE2D2 ALDH16A1 IFT140 SYNJ1 ICAM5 UNC13D FAR2 SYCE3 SNAP91 CYP4V2 LUZP1 PDZK1 TMEM128 TENM4 EFCAB7 ATP8B1 ANK2 PARD3B TRAPPC8 THAP4 SPG7 SLCO1B3 GOT2 SLC7A10 UFD1 ANXA4 OCLN DTX3L ANXA9 ATXN2 MOSPD2 MMD2 SLC45A1 KCND2 POLR3F BRCA2 RRAD DAZAP2 ZBTB10 NKD1 FAHD1 SYT5 BLTP3B FZD7 LMNB2 KIF9 PAIP2 CD302 WDFY2 BTG2 OXCT1 AKR1D1 PPTC7 SOX13 HINFP NAT14 SBNO2 OPLAH CD38 EPS8L1 ZNF597 HAO1 STEAP4 SRD5A3 PLIN2 PCYOX1L TLE2 ARHGAP42 ISG20 BAD FGF1 ATP6V1C2 GDAP2 ZNF836 COL5A3 PRICKLE1 ANXA2 GABRB2 NSUN7 HES6 CD200 OCIAD2 ARRDC2 ITPKB KLF12 BCL11A TSLP MMAB ZNF212 GTF3C1 GRIN2A DDX54 CIMIP5 USP39 PIGG SLC27A3 SDHAF4 RLIM REPS2 ZBED4 NMNAT3 TRAF7 PM20D2 DMKN TEKT4 CLIC3 TMEM255A PRPF31 APC2 DNASE2 DGKQ KSR1 BFSP1 SLC35G2 SEC31A ALK MCM3 RAVER2 BMAL2 ARAP3 NALCN SPG11 MED30 MCC PKIB TOPBP1 UBP1 ZNF189 ERMARD STXBP5L FITM2 SLPI F5 RPS20 LSM3 PIANP COL26A1 ZNF516 TNNI3K IGLON5 EIF3J RPA3 ATP8A2 ATP2C1 TGFA RERE LMO4 FOCAD SCAND1 TBC1D30 PSMB3 SLC29A4 NDUFA12 EGFL6 ZNF777 SFXN3 NXPH1 SMOC2 RPL30 HPCAL4 EFNB3 GIPR INHBE C1QTNF5 C5orf34 G3BP1 DHRS4L2 APOLD1 DUSP8 ESRP2 PTPN3 TCERG1 NKX2-2 RNLS INTS15 IRAK1BP1 IL10RA GALNT4 KIAA1586 ALOXE3 POLE4 KCNAB2 GATA3 STAC2 CFL1 SLC25A25 EN2 SYN3 GOLGA5 CCT5 DIXDC1 ARMC7 B3GAT1 TUBAL3 PGP CDH15 MTRF1 MISP C6orf118 EXOSC1 CDKN1C MTX3 PLAG1 BEX2 RAB40B TRIM9 SNX17 CALM3 TMEM196 PIM1 AFG2B GIN1 CSGALNACT2 STUM INO80E TAL1 SOX6 MORN1 NICOL1 ZBTB8B ZBTB47 JAGN1 CAVIN2 TMEM243 MED12 ADCY8 CFAP184 ATRAID GUCD1 COL2A1 GNPTAB KHK ATP5MF CHRNA7 VGF ST7 NUDT21 AMMECR1L PRKG1 LDAF1 CAB39L DNLZ PAX5 ECPAS CORO1A TM4SF19 EMC8 SLC67A1 IL4R SCO1 IFI6 ZNF71 HMGCLL1 RHOBTB1 UCP1 PPP3R1 BORA PLBD2 FBXO21 DNAJC6 IQCN VCAN KCNA4 BARX1 LNP1 TBR1 NINJ2 ENTPD2 PRTN3 PRSS12 DCBLD2 IRF2BPL SAMD12 GALE NR2E1 SFXN4 ALDH9A1 ANKRD17 FSCN1 FCHSD1 HID1 RPGR MOCOS CDC42 CUL5 SCUBE3 IP6K3 TXNDC16 SON GSPT1 CNTROB PUDP PDK2 TMEM200C CCNA1 FGA C1GALT1 GADD45G OR8J3 MYL5 FGF22 HAND1 LMF2 CHAF1A CRABP1 SQSTM1 DHX37 FICD MYL12A MAP3K11 PTPRQ PCDH19 CD160 RIPOR3

Column: 7276161.f1.xlsx-Down_regulated_genes-Unnamed_27
Genes (1390): KIAA0930 JAG2 GATA5 SYN3 ITPKB PIANP CCSAP PI4KA PAQR4 CHMP6 CDH18 RASIP1 MOCOS SULT2B1 GOLGA5 PTCH1 RSPO1 DPCD SPRY1 UNC119 EFNB1 CFL2 AMIGO1 CGAS CALM3 WDR19 CXXC4 DSG2 BRK1 PPIB ARL15 TIMM10 HMBS HSD17B4 SPTB KSR1 CRH PTGER2 ABTB3 FGD4 PRXL2A CACNA1H IPO11 PPP1R16B ADAMTS16 FYN SAMD12 PDGFA CLCN3 ATN1 C1S MAP3K5 GRM4 DYNC1LI1 CYP3A5 LMO4 WSCD2 AMMECR1L TMEM255B TCF7 KCTD6 FBXO42 SRRM1 MACROD2 SLC16A9 IFT70A TNIP1 GMIP CREB5 SLC7A8 PEX39 DST AHI1 RPS20 PAGR1 CMPK1 PLPP2 SLC67A2 WAS SQSTM1 MEAF6 ZFP37 DEGS1 SOD1 SHISAL2B STAC2 PIM1 RAVER2 KCND3 EBF3 BRCC3 CTSH KCNK5 SYT5 TONSL RORB TMEM242 DMKN RPN1 EDARADD ZNF507 KIF5B MAPK8IP3 CDKN1C GPR39 WSB1 STUB1 AFG2B COL22A1 DHX57 CCDC180 AASS DDX59 IMMT EFNB3 C1GALT1 TPCN2 CCDC51 CCDC88B ARMC7 ODAD1 PKN3 WNT10B NR1H4 MAPRE1 IFI27L2 SHFL COL26A1 PARVB SALL4 CEP104 GRHL1 VPS13A ZNF557 FAM177A1 WDFY2 KCNAB2 COX6B2 ZMAT4 C11orf87 NKAIN2 SETX UAP1 NFKBIE TMEM163 WWP1 HTR1E WNT2 MRPL35 PRRT4 EDA2R MAL RAB32 MAP9 PLEKHG1 MARVELD2 NACC1 BAP1 ZNF711 FAM20A TMEM135 ZNF804B ISG20 FER ANKRD1 CCT5 GTF3C1 LTA4H POLE4 ARPIN-AP3S2 LACC1 POU6F1 INTS15 SH3RF1 IPO4 DENND6B LMF2 DHX37 LAMTOR4 DGKQ EBF4 LCMT1 MTIF2 ZNF516 MCPH1 TLR3 FGF12 MAGIX FOXQ1 ATP6V0B NANS EHD4 ARL6IP6 WFS1 SP5 CNTROB SPG11 ALS2CL FBXL19 NDUFAF2 CFAP90 CFAP46 PYCR1 PAK6 ESX1 FGB PMM1 ARSD RCCD1 WASHC3 TBC1D8B SFRP4 APOLD1 GLTPD2 SOWAHA GOT2 CDC40 CEP85L GJB6 TXNIP CNPY3 CUX2 DTX3L BLTP3B ERICH1 ESR2 POM121L2 C1QL4 POLR3C ABTB2 LETM2 TRAF7 TAF1C STXBP5L TIMM29 ARAF CDC25C FLYWCH1 SCIN EPHA6 URB2 CD99L2 CC2D2A RPS21 MCOLN1 ZBTB10 ACVR2A WNT5B CKLF TEKT3 RASSF6 EYA3 ZNF621 LIG1 TIMP1 PCBP4 CLIP1 DAZAP2 MAFF OGDH TPGS2 CEP78 LAMB2 C1orf21 CFAP69 ATAD1 PLXNB3 FSD1 SLC8A3 PKN2 ATP6V0E1 MAFK PRICKLE1 NCLN ABHD6 TMEM255A ORAI1 NICOL1 GABRQ RERE INKA1 BMAL2 EML5 TMEM68 ADGRV1 ANKAR CEBPA QRFPR YEATS2 LOX BUD13 DCTN5 KCNN2 XK EN2 TMEM203 IER3IP1 DCUN1D2 MEGF11 GLB1L2 PRTFDC1 DCAF7 OLIG1 DYNLT2B TMEM9 TMTC1 GJB2 ALKAL2 FAM111B DCTN3 CES3 SYCE3 NAT14 SERPINH1 RSPO2 LGALS3BP MED30 SHMT2 UPRT HYLS1 SPATA24 PPP1R3B ROGDI HDAC11 CCKBR TMEM178A NPY AK3 NRGN NPR3 PTS MACIR ZNF362 CIMIP5 GATA3 FAM151B SPG7 FGF13 MXD1 ASS1 CCDC63 FAM219A ATP6V1C2 TMEM128 TRIM9 EML3 TMED1 ARVCF ZNF703 COXFA4L2 CCNA1 PUDP GALE RBAK CIMIP6 TET1 CAVIN2 LRATD1 NKX2-2 SGSM1 METRN EYA1 TBXT ZBED4 ENTPD2 LRBA KNSTRN TRAF1 HAGHL ALDH1A1 KDELR3 MECP2 ZSWIM5 MPC1 OAT GNG7 SLCO2A1 NEDD1 ITPRID2 PPDPF RAPGEF5 RGS9 MAP6D1 STRADA RELN NDUFA12 CRPPA GNG8 DIRAS1 COMMD5 ADCY6 PDK2 CIMAP1B MRPL33 UNC80 PREP LSR DLGAP4 XPOT ARRDC4 ZNF467 SLC6A9 IGF2 GALNT9 SLC12A7 LIMA1 CD1D CCDC170 INO80D POLE3 RALGAPA1 RTF1 PRKD1 CHMP7 TMEM184A FPGS SOX21 SYN2 MMP28 LBR GLDC RAP2C AGO4 KLHL12 UBA6 CTNND1 CNOT12 CUL5 MTRF1 SLC25A40 LRRN1 NAALADL2 CRIM1 GUCY1B1 ECHDC2 KCTD13 ORAI3 RPS6KA2 BOD1 PM20D2 GLRX3 MANSC1 SLC35G2 IRF9 RIIAD1 NLRP6 GMFB KAT2A DYNC1H1 RHBDD1 ZNF329 TMA16 FILIP1 PLAG1 ZNF212 MTX3 TENM4 ALG8 CRISPLD1 BEX2 NAB2 KANK2 PLD5 ACTN2 ADAMTS3 ALDH9A1 GUSB MYO15B LENG9 CSGALNACT2 SOX9 UBP1 TAX1BP3 FBXO21 FEM1C STUM TOP2B CDH11 RNASEH2B TFR2 WIPF3 HES6 NUDT16 VSIG10 LZTS1 RBBP8 PARD3B MED15 GEMIN7 ATP5MF YTHDC2 KIF26B DGCR6 KIAA1549 APP EFEMP1 FBXW9 PARM1 ARL4C BMPR2 MFAP3L SLC27A4 EIF3J GRID2IP CCNA2 RRM2B IL22RA1 EXOC6B RAB9B PHYKPL KIF9 BEST4 OPHN1 CEACAM5 E2F4 TBC1D30 TXNRD2 PCYOX1L CBS MOXD1 TOPBP1 ST6GALNAC3 TACC1 VSNL1 ZNF101 RIPPLY3 STEAP3 GSDME LMTK3 PHYH WNK3 KCNJ4 AIFM1 MDFIC RASL11A CDX2 NR2C2AP EMX1 UNC5CL TNFRSF10C ZNF836 MARVELD3 STT3A HERC5 MMP16 YWHAE SHANK1 NDUFS7 RALGAPA2 SLC35E4 DAB2IP UNC13D PRTN3 PRKG1 CYRIA PRUNE2 SDHAF4 TP53BP1 LTO1 ZNF266 RGMB TM4SF19 DUSP9 GAREM2 AGR2 LRRIQ4 VEGFA NQO2 KCTD20 ANK2 TMEM121 DCXR UGT8 CHEK2 SIKE1 TRAM1L1 SLC25A1 RPL26L1 CYBA CHSY3 F2R HSD17B14 COL5A3 EIF4G1 PPP3R1 STK35 NMUR1 AP3S2 FSCN1 CAPN10 CDC42 CD302 NYNRIN TTLL3 SNX16 PYCARD STAMBPL1 C6orf132 TMOD3 JAGN1 CYB561 EXTL3 ZNF462 COQ8A MEN1 DDX55 PLRG1 RLIM PLBD2 ULK1 OGFR USH1G NUP35 MT1X RPGR CHRNA7 SCAND1 KCND2 P3H2 IDH3G TANGO2 MCF2 LUZP1 MITF NUPR1 TLL1 NSRP1 FXN PCP4L1 TOX3 FOCAD ARMC3 PSME3IP1 ZNF488 LMNB2 CDC42SE2 NALCN AMER1 ZNF41 ITGB8 IGFBP2 PRKD3 PLIN2 ATP2C1 CFL1 ATP10A TGFA TMEM229B TENT5A PCDH19 ISM2 OPLAH METTL27 MORC4 OAF SPHK2 HECTD3 CDC7 SLC16A7 MSN CLDN23 AP3B2 LRFN2 DOCK1 HPS6 PPP6C IGFBP6 CLIC6 ZNF777 NKX1-2 ZC4H2 GATA6 EGFLAM LARP1 PROCA1 TECPR2 STBD1 CRB3 SLC66A2 SCNN1G PER3 CC2D1A MYL12A THEMIS2 REPS2 LIN7A SULF2 DYSF IFRD2 EPAS1 GPR50 CAPN7 MOV10 MPND ANXA4 ZCCHC24 MCC OXSM CYB561D2 PRKCZ RAD54L PCGF6 DONSON GAR1 HEATR1 NUDT8 NICN1 UBE2G2 BRINP2 FOXP2 MED13L DNASE2 CDHR2 RAB14 MTF1 SPATA6 ACOT7 SNTG2 SLAIN2 IL27RA HTR2A CKAP4 DEPDC1 SLC35F4 ERGIC3 FAR2 RASSF5 LIAT1 FDX1 KCNQ5 RFX2 ACHE HMGCLL1 PRCD MCM3 ZCCHC2 ECT2 NUCB1 YWHAQ CACTIN RPL30 BTG4 COMTD1 FCHSD1 SCML1 OGFOD3 OCLN L3MBTL2 CEP72 PSMG1 SFR1 BMP1 NPAS1 SLC2A8 MISP SYNJ1 C8orf33 LMO1 OSBPL2 TMEM45A BSCL2 COL6A2 STARD13 SEC31A RASSF9 DNAJC28 RHOBTB1 RBM20 CORO1A PRMT2 RYBP IQUB TMEM218 CNR1 PLXND1 TBC1D12 EPM2A DNLZ NEBL C5orf34 MSL1 KANSL1L TRPC3 HELQ CHN2 GATA4 MATN3 KHK GCLC KIF26A ATP8A2 ANXA3 KCNC1 PRELID3A WDR35 ITGA2 TBR1 TUSC1 UBE2D2 TCERG1 MMD2 DDX39A NT5C1A BFAR URB1 SCMH1 HMX2 TRABD CDH15 MAN2B2 PCDHGC3 CRACDL ADM2 ERCC6 ARRDC2 LRP11 ATP8B1 RING1 SNAP91 DNTTIP1 ATXN2 NEUROG2 GPRASP2 ZBTB21 NELL1 ZBTB16 ZNF514 PPM1F TMEM196 SOWAHB SLC25A15 TFCP2L1 SOX13 MT1F UST POMP COG3 PPFIA2 CHST14 EFCAB7 NEURL1 FBXO6 MESP2 ACP1 PNPLA6 AIM2 STOML1 NFE2 CLHC1 RNF125 TREX1 SLC46A2 NDUFA6 CYP4F3 APBA1 EXTL2 ZNF121 C10orf67 TRIM25 COX6B1 SIPA1 FZD7 GHR KDELR2 HID1 CACNA2D1 ESRP2 FOXB2 FAM78A HDAC9 MARK4 PTER SEMA3D CC2D1B SMARCC1 C5orf22 ZER1 HNF1A SLC2A4RG CDKN1A TSC22D1 PEBP1 DENND2D ERI3 SRD5A3 PNPLA4 PRELID1 PGP SLC19A2 CYP2E1 KCNH8 USP45 SLC25A25 LDAF1 SYTL2 FHIP1A PANK4 CFAP298 HOXC5 BRD3 CCND2 MYPOP SFXN4 TBC1D9 CEP76 HRH1 TRPM4 SPATS2 DTX1 GIPR LATS2 DKC1 TSPYL5 ZNF160 RAP1A RAB40B ARAP3 ALOX5 NECAB3 MC5R COA6 CCDC186 ARMCX6 FH HOXC8 ODAD2 PJA1 ADAMTS17 MGAT1 ARHGEF16 ZNF148 ANKS1B FAM89A EEA1 IL4R TRIM27 KREMEN2 DLG3 TMEM201 MCAM NINJ2 TNRC6B IFI6 CRYM ACOT4 EVX1 STX18 KANK1 CSNK1G3 CBX7 FIGLA RPRML CEP70 DDX31 SIK3 CHST8 NPY5R C6orf118 HMGN3 CTNS NSD2 SLC12A5 GABARAPL1 RBM43 FITM2 PPP1R10 NBAS EPS8L1 ZNF197 DYNLRB1 PIGU RAB35 LSM6 GATM CFAP20DC HSPB8 BCAT1 CDK8 OXCT1 IRAK1BP1 BHLHA15 DGCR6L ERCC3 CXXC1 PTBP2 ZNF140 ARHGAP42 ZNF483 ME3 ZNF627 TRIM23 IL10RA VEPH1 ZBTB26 NLE1 BCL11A SLC8A1 SLC25A17 DBNL TNFSF11 RCOR2 IFT172 GPR150 ORAI2 FGF22 ABCF3 PHLDB1 FRY MTIF3 ARHGAP8 PODXL2 PCSK4 MORN4 NSUN6 SLC43A1 C8orf76 PPL OSTM1 PPTC7 QRICH1 CYB5R4 EFHC1 RDH14 BMP8A PIGG BEX3 STK4 NDNF C3orf18 C8orf34 ANKRD17 E2F3 NECAP2 SLC25A22 FGF20 ETFRF1 CPPED1 BFSP1 ZBTB47 RASD2 KCNT2 IL17RC RETREG1 MED26 KIRREL2 RASGEF1C NACA ZNF638 PDP2 ATP1A3 TNS1 TMEM200A KCTD14 COL25A1 CTSV ATG2A CENPO PRDM7 FZD8 CHST15 RDH13 ARSA PIAS3 CFAP184 TMEM86A PALM2AKAP2 RNF103-CHMP3 RHCG PYM1 ZNF496 HSF1 IL12A KLK10 TRAPPC8 TMEM134 CMTM7 ZNF521 LRCH4 RPP40 ECPAS KIAA1586 PARL FAM184A CYP4V2 IFT46 RNLS PRKAB2 VGF FARP2 FERMT1 SOX3 HECTD1 ABCB4 TMEM74 CDK2 ZNF239 CHAF1A POLH SLC16A14 PRSS12 CIP2A GADD45G ABRAXAS2 CCDC178 LAMA4 ACP6 SLC29A4 BAIAP2L2 C1orf115 SMPD2 CRTC2 BRCA2 DIXDC1 ARRDC1 WAC HPCAL4 PDE4A MXD4 RHOG ADGRF3 SMIM8 BAX SLC29A3 KDM2B ZNF195 MYO6 XPO7 SLC25A33 IRS4 NFASC USP39 ILF2 PCNA ULBP1 CALU PDZK1IP1 MRPL55 ZNF641 SLC6A4 DOCK6 SBNO2 RBBP5 STXBP2 CSNK1G1 PDS5B SLC30A1 KLF12 ZNF532 WDR38 ENTPD7 CCT7 SFXN3 NNT ABCD4 ZBTB8B POPDC3 DNAJC6 SLC30A3 C1orf174 UTF1 CPLX2 INO80B PAX1 RCN3 CA13 PYGB TGFBR3 SRPX DCHS2 RSPRY1 MORC2 NEK5 PDE4C HNRNPDL NELL2 KIAA0319 HOXC10 ICAM5 ZNF594 ASPNAT MAX KIF5A HINFP PPP1R14A CEP55 RFX6 ANO6 VCAN RMND5B MGMT FGA ANXA11 BDNF REPS1 SDSL PLEKHG5 NEFM ITIH5 DUSP26 TUB POLR2H RAB27A BTG2 PAIP2 DAAM2 SYT1 CHCT1 ELMOD1 RSAD2 SLC44A2 CFAP47 DOK5 BCAM GDF10 NAA30 RTN4RL2 DUSP7 TRIM4 ATG16L2 ZNF547 ALG11 KMT2C GRID2 FBXL3 PRLR AP1S1 SEZ6L2 KLHDC8B HS3ST3B1 EP300 GALNTL6 KIFC2 C4orf46 CLDN3 DUSP3 OCRL SLC45A1 NKD1 RAB15 FAM149A ZDHHC9 MYNN HMGN5 ASXL3 TMEM243 DDX21 TFAP2E AGPAT1 ADRA1A NUFIP1 TTYH3 RCBTB2 VMP1 TMOD1 STOML2 PALD1 NMNAT3 TAF9 PLCXD3 ZNF543 SLC35D1 XAB2 TIPE1 CPEB1 OCIAD2 RCOR3 SF3A3 COPZ2 PRKG2 ERCC2 LRRCC1 LRRC8E SLC24A4 PTPRN INO80C BIK ICA1 TSPAN7 TLE2 C1QL1 NXNL2 FICD SENP5 RSPH3 SALL2 TAFA2 POPDC1 KCNN4 FAM120B PTPN3 P2RY1 TTC7B SNX4 CD160 PRPF39 MAFG CTTNBP2 MFSD2A TSLP SEC63 MED12 EEF2K AKAP19 RAF1 PAICS ABCB6 GALNT14 RETREG3 SLC25A36 PTPRU AARD ENO1 SHH CACNB2 NKAIN4 RCC1 LRATD2 ADRA2A ZSCAN9 GSAP CAMK2D SIN3B ESYT1 DUSP8 SAT1 PKIB MAGED2 HCK MATN2 NAA50 CADPS GNPTAB SLC25A3 KLF2 CADPS2 MED18 MAST3 FOLH1 FLT4 MYH14 INPPL1 ZNF71 ZNF780B VWCE STAC TNPO1 CTDSPL TXNDC15 EFHD1 SCFD2 NXPH3 NPM1 DIPK1B ENTREP1 RPL22 TMEM184B LAPTM4B DNAJB2 MLF1 GNG12 NR1H2 MPPED2 ZC2HC1A CCDC175 RAB39B ENTPD8 WIF1 TM9SF2 NLRP2 RAPGEF2 CD38 IL17RD H2BC12 GSPT1 HES7 RETSAT EXOC2 CCDC68 CLNS1A BARX1 NKX2-1 EFNA4 ZNF773 TACR1 GDPD5 DTX3 PTGS2 P2RX2 ERCC4 ALK

Column: 7276161.f1.xlsx-Down_regulated_genes-Unnamed_34
Genes (10): SUSD2 GLIS2 TMEM158 BCL2A1 PTN CCND2 TNFAIP6 CCN5 IL31RA TM4SF4
